Paper: PMC3628730
Gene lists read by software from the paper's tables and supplementary files (Rummagene). Names were converted to human gene symbols, whatever the organism studied; row order is not kept.

Column: v1.xml-Table_2-Gene; v1.xml-Table_3-TargetGene
Genes (5): SNRNP40, NKAIN1, ZCCHC17, SERINC2, FABP3
